Source: Rummagene, which extracts columns of genes from supplementary tables. Genes are given as human symbols even where the study used another organism, and not in the table's order.

Genes (5): ABCB1, CYP2C9, NAT2, SLCO1B1, UGT2B7
Column: v1.xml-Table_2-Gene

Paper: PMC13701328
